Paper: PMC9164838
Gene lists read by software from the paper's tables and supplementary files (Rummagene). Names were converted to human gene symbols, whatever the organism studied; row order is not kept.

Column: 12876_2022_2360_MOESM1_ESM.docx-0-DMR
Caption: genes of DMR network 2 were also observed in HCC (Fig. 2). The top **1**  Additional file 1. Table S1. Commonly observed genes in HCC (GSE89852 and GSE56588) and NAFLD (JGAS00000000059 and GSE31803)
Genes (14): LIMS2, FOXP2, HNF4A, NUPR1, FABP1, NCOA4, FTCD, DYNC1I1, RTKN, APOC4, PROC, PGLYRP2, PEMT, PLEKHG7

Column: 12876_2022_2360_MOESM1_ESM.docx-0-Annotated_genes
Caption: genes of DMR network 2 were also observed in HCC (Fig. 2). The top **1**  Additional file 1. Table S1. Commonly observed genes in HCC (GSE89852 and GSE56588) and NAFLD (JGAS00000000059 and GSE31803)
Genes (15): RBP5, PEMT, APOC4, PGLYRP2, HNF4A, PROC, FTCD, RTKN, DYNC1I1, LIMS2, NCOA4, FOXP2, NUPR1, FABP1, PLEKHG7

Column: 12876_2022_Article_2360.nxml--GSE89852
Caption: genes of DMR network 2 were also observed in HCC (Fig. 2). The top **1**  Top 10 nodes (genes) connected with many other nodes observed in networks of hepatocellular carcinoma (HCC)Node (gene)FABP1SGK2FERMT3DYNC1I1LBX2-AS1HNF4ARBP5_2ALPLC12orf74MIR192;MIR194-2
Genes (8): SGK2, TBC1D16, PSD4, NCOR2, SHANK2, FABP1, FOXP2, HNF4A

Column: 12876_2022_Article_2360.nxml--Unnamed_2
Genes (7): PLEKHG7, ALPL, FERMT3, HNF4A, SGK2, FABP1, DYNC1I1
